Gene lists read by software from the paper's tables and supplementary files (Rummagene). Names were converted to human gene symbols, whatever the organism studied; row order is not kept.

Genes (6): BATF, IFITM3, IGF2R, PIM1, SLC29A2, SOCS2
Column: Table_4.xlsx-CT_values-Unnamed_0
Caption: = CTtarget gene − CTβ-actin. RT-qPCR cycles were uploaded as a supplementary material ( **Supplementary Table 4**)  Click here for additional data file

Genes (233): ACOT7, ACP6, ADGRG1, ADGRL1, AKT3, ALDH1A1, ALDH2, ALDOC, AMOT, APP, ARAP1, ARHGAP22, ARHGAP32, ARHGEF10, ARMCX1, ARPC5L, ASCC1, ATP13A2, ATP6V0E2, BAG2, BAG3, BATF, BCAT1, BMP2, BMP8B, C1RL, CALCRL, CAPZB, CARMIL1, CCDC25, CCDC6, CCL1, CCL2, CCND3, CD109, CD52, CDK18, CGREF1, CHRDL1, CIBAR1, CLCN5, CLIC2, CNN3, COBL, COL18A1, COL6A1, COL8A2, CPNE3, CPNE8, CRISP3, CROCC, CSRP1, CSTB, CYYR1, DAPK1, DBN1, DCHS1, DDIT4, DDX24, DEPP1, DHCR24, DHCR7, DIRAS3, DNMT3B, DOCK1, DPPA4, DPYSL2, DPYSL3, DSG2, DUSP7, EHD2, ENAH, ENPP2, ETS2, F12, F2RL1, FAM124B, FARP1, FBXO21, FERMT3, FGD5, FHL1, FKBP5, FRMD4B, GADD45A, GAS6, GBP2, GNA12, GNG11, GRAMD1C, GRINA, GSTA4, H1-0, H2AC25, H2AC8, H3C8, HEYL, HLX, HM13, HMGA2, HS3ST1, HSPA2, HSPB1, ID1, IFITM3, IGF2R, IL1R1, IL2RA, IRAK1, JAM3, KAT2A, KBTBD8, KCNA5, KCNJ2, KHDC1, KLC2, KLF9, KRT5, LAIR2, LAMC1, LAPTM4B, LGALSL, LOXL1, LPIN1, LSP1, LURAP1, MAP3K11, MAP7, MAPKBP1, MBOAT2, MED20, MFAP2, MLF1, MMRN1, MOCS1, MPZL2, MTCH1, MX1, MX2, NCOR2, NDFIP1, NEK6, NPDC1, NRIP1, OLFML2A, OPTN, OXCT1, OXCT2, PACS2, PARVB, PAWR, PEG3, PHGDH, PHKA1, PIM1, PITX1, PLA2G4A, PLA2G6, PLCB4, PLEKHM1, PLPP3, PLSCR4, PLXNA1, PLXNC1, PPA1, PPM1F, PTP4A3, RAB34, RBPMS, REC8, RHOC, RNF8, ROBO3, RRP1B, RTL8A, SALL4, SARM1, SASH1, SC5D, SCAMP5, SCD, SCN9A, SCRN1, SEL1L3, SEMA3C, SETBP1, SH2B3, SH2D3C, SH3BP4, SH3BP5, SH3TC1, SIN3B, SIRT6, SLC18A2, SLC29A2, SLC2A5, SLC37A1, SLITRK5, SOCS2, SORBS3, SOX18, SP100, SPAG1, SPATS2, SPATS2L, SPINT2, SPOCK3, SPON1, SQLE, ST14, STAC, STK10, SYNJ2, SYTL4, TBC1D12, TCF4, TFE3, THOC2, TLCD3A, TMEM273, TMEM38B, TNS3, TPD52, TPM2, TRIM32, TUFT1, TUSC1, UNC13B, USP18, VAMP5, VNN1, ZNF532, ZSCAN1
Column: Table_3.xlsx-Sheet1-Gene_symbol
Caption: 235 robustly survival-related genes were identified (red bars in upper panel, Figure 1A ; **Supplementary Table 3**)  Click here for additional data file

Paper: PMC8847395
